Paper: PMC12580873
Gene lists read by software from the paper's tables and supplementary files (Rummagene). Names were converted to human gene symbols, whatever the organism studied; row order is not kept.

Column: CAS-116-3040-s007.pdf-0-Unnamed_0; CAS-116-3040-s007.pdf-1-Unnamed_0
Genes (10): CCNA1, ERG, GALM, JOSD2, KDM5D, LILRB4, NDFIP2, STARD3NL, TLDC2, TPSB2

Column: CAS-116-3040-s007.pdf-0-Unnamed_1; CAS-116-3040-s007.pdf-1-Unnamed_1
Genes (10): DPEP1, FCER2, HGF, ITGAL, LRRC8C, PCDHGA7, SACK1H, SERPINB1, TMT1B, TSHZ1

Column: CAS-116-3040-s007.pdf-0-Unnamed_2; CAS-116-3040-s007.pdf-1-Unnamed_2
Genes (10): ERP29, GALNT14, H3C6, HHLA2, KLRG1, LY86, MS4A6A, RYR3, SAMHD1, SLPI

Column: CAS-116-3040-s007.pdf-0-Unnamed_3; CAS-116-3040-s007.pdf-1-Unnamed_3
Genes (9): CD48, CFD, CLN8, HERPUD1, MPEG1, NID1, PLB1, PTGR3, TOX2
